Gene lists read by software from the paper's tables and supplementary files (Rummagene). Names were converted to human gene symbols, whatever the organism studied; row order is not kept.

Genes (111): ACBD4, ACE, AOC2, AP4M1, APH1B, APOC2, ARHGAP27, ARL17A, ATP8B3, AZGP1, BCKDK, BCL3, BIN1, CADM4, CARF, CASS4, CDC27, CELF1, CFB, CLPTM1, CNPY4, CR1, CREBZF, CUL7, DDR1, DOT1L, EFTUD2, EPHB4, FCER1G, FMNL1, GAL3ST4, GIGYF1, GPR4, GRN, GTF2H4, HAUS3, HEXIM2, HLA-DOB, HLA-DQA2, HROB, ICA1L, INO80E, INPP5D, KAT8, KCTD13, KLF16, LACTB, LRRC37A2, MAP3K14, MAPT, MS4A3, MS4A4A, MS4A6A, NBR1, NDUFAF6, NDUFS2, NRP2, NUPR1, OSBP, OTULIN, PBK, PHKG2, PLEKHM1, POLR2E, PPP4C, PPP5C, PRKD2, PRSS36, PVRIG, QPCTL, RAB5C, RECQL4, RELB, RGL2, RITA1, RUNDC1, RUSF1, SEZ6L2, SHC2, SLC1A5, SLC24A4, SLC39A7, SLC3A2, SP2, STAG3, STYX, TAOK2, TAP2, TGFB1I1, TMEM132A, TMEM160, TP53INP1, TRAPPC6A, TRERF1, TSPAN14, TUBB, UGGT1, VKORC1, VPS52, VWCE, WDR12, WDR33, WNT3, YPEL3, ZKSCAN5, ZNF226, ZNF230, ZNF284, ZNF285, ZNF296, ZNF764
Column: 13195_2024_1488_MOESM1_ESM.csv--Gene

Genes (60): ACBD4, ACE, AP4M1, APH1B, APOC2, ARHGAP27, ARL17A, BRCA1, CADM4, CDC27, CNPY4, CR1, CRHR1, DDR1, DOT1L, FCER1G, FMNL1, GPR4, GRN, HAUS3, HLA-DOB, HLA-DQA2, HROB, ICA1L, INO80E, KCTD13, LACTB, LRRC37A2, LRRN4CL, MAP3K14, MAPT, NBR1, NDUFAF6, NRP2, PHKG2, PLEKHM1, POLR2E, PPP4C, PPP5C, PRSS36, PRXL2A, PVRIG, RAB5C, RGL2, RITA1, RUSF1, SEZ6L2, SLC39A7, SNX31, SPPL2C, STAG3, STAT3, TAOK2, TAP2, TSPAN14, UFSP1, WDR12, WNT3, YPEL3, ZNF646
Column: 13195_2024_1488_MOESM2_ESM.csv--Significant_TWAS_Risk_Genes_in_Brain_Prefrontal_Cortex_Tissue

Genes (58): ACE, AP4M1, APOC2, ARHGAP27, ARL17A, ATP8B3, AZGP1, BIN1, CLPTM1, CR1, CREBZF, CRHR1, CUL7, EFTUD2, GPR4, GRN, GTF2H4, HEXIM2, HLA-DQA2, ICA1L, INO80E, KAT8, KLF16, LACTB, LRRC37A2, NDUFAF6, PBK, PLEKHM1, POLR2E, PRKD2, PRSS36, PSORS1C1, PVRIG, QPCTL, RECQL4, SEZ6L2, SHC2, SNX31, SPPL2C, STAG3, TGFB1I1, TMEM132A, TMEM139, TSPAN14, TUBB, TUBG2, UGGT1, VKORC1, VPS52, VWCE, WNT3, YPEL3, ZNF229, ZNF230, ZNF284, ZNF285, ZNF296, ZNF764
Column: 13195_2024_1488_MOESM3_ESM.csv--Significant_TWAS_Risk_Genes_in_Brain_Cortex_Tissue

Paper: PMC11144322
